Paper: PMC11515579
Gene lists read by software from the paper's tables and supplementary files (Rummagene). Names were converted to human gene symbols, whatever the organism studied; row order is not kept.

Column: 12864_2024_10905_MOESM2_ESM.pdf-1-Sample
Genes (5): PRB3, CLIC1, C6orf47, GPANK1, BAG6
